Paper: PMC7145735
Gene lists read by software from the paper's tables and supplementary files (Rummagene). Names were converted to human gene symbols, whatever the organism studied; row order is not kept.

Column: v1.xml-Table_2-Unnamed_0; v1.xml-Table_4-Unnamed_0; v1.xml-Table_6-Unnamed_0; v1.xml-Table_7-Unnamed_0; v1.xml-Table_8-Unnamed_0
Genes (21): CCL11, CCL2, CCL20, CCL3, CCL5, CXCL1, CXCL11, CXCL5, CXCL8, CXCL9, EGF, IL10, IL13, IL17A, IL17F, IL2, IL33, IL4, IL5, IL6, IL9

Column: v1.xml-Table_5-Unnamed_0
Genes (10): CCL11, CCL2, CCL3, CCL5, CXCL5, IL10, IL13, IL5, IL6, IL9
